Gene lists read by software from the paper's tables and supplementary files (Rummagene). Names were converted to human gene symbols, whatever the organism studied; row order is not kept.

Genes (17): ALKBH5 MSI2 TMT1B FTO TMT1A HNRNPA2B1 WDR4 IGF2BP1 YTHDF1 NAT10 METTL14 METTL1 WTAP ZC3H13 METTL3 NSUN2 RBM15
Column: 12943_2024_Article_2089.nxml-Table_1-Gene; 12943_2024_Article_2089.nxml-Table_2-Gene

Paper: PMC11363509
